Paper: PMC3123163
Source: Rummagene, which extracts columns of genes from supplementary tables. Genes are given as human symbols even where the study used another organism, and not in the table's order.

Column: mv-v17-1588.nxml--Gene_symbol
Caption: positive controls. The primers were designed using the NCBI Primer-BLAST and are listed in **Table 1**  List of primers used in PCR studiesC1qbC1rC1sC2C3C4C5CFICFHR1CFBCFHMBL1MBL2MASP1MASP2 isoform 1 (MASP2L)MASP2 isoform 2 (MASP2S)ACTB
Genes (11): C2 CFH C3 C5 CFI MASP1 MBL2 ACTB CFHR1 C4A CFB
